Source: Rummagene, which extracts columns of genes from supplementary tables. Genes are given as human symbols even where the study used another organism, and not in the table's order.

Genes (11): MAP3K14 NFKBIA TNFRSF10B CFLAR IRAK1 PIK3CD PPP3CA PDK1 AKT3 BCL2L1 PRKACA
Column: v1.xml-Table1-Symbol

Paper: PMC2670969
